Paper: PMC7813684
Source: Rummagene, which extracts columns of genes from supplementary tables. Genes are given as human symbols even where the study used another organism, and not in the table's order.

Column: Data_Sheet_1.docx-0-Gene
Caption: a final primer concentration of 500 nM. The specificity and annealing temperature of primers (**Supplementary Table 1**)  Click here for additional data file
Genes (7): BAX, BCL2L1, CDX2, RPL15, SDHA, SOX2, YWHAZ
